Paper: PMC10979999
Gene lists read by software from the paper's tables and supplementary files (Rummagene). Names were converted to human gene symbols, whatever the organism studied; row order is not kept.

Column: nihpp-2024.03.14.585083v1.nxml--Transcript
Genes (8): ADIPOQ GAPDH PLIN1 PPARG RUNX2 IBSP BGLAP CEBPA
